Paper: PMC11851612
Gene lists read by software from the paper's tables and supplementary files (Rummagene). Names were converted to human gene symbols, whatever the organism studied; row order is not kept.

Column: animals-15-00517.nxml-Table_1-Official_Gene_Symbol
Genes (47): ARHGAP31, ARHGAP6, BANP, BDKRB1, CAV1, CCDC25, CCDC80, CTSB, ESR2, ETFA, FDX1, FDXR, FGR, FSHR, FYN, HSD3B7, HSP90AB1, HSP90B1, HTATIP2, IL6R, INHBB, LCK, LYN, MAPK3, MCM6, MDM2, MMP9, NR5A1, PAK2, PEAK1, PGRMC2, PRDX2, PRKAA1, RAI14, RBM3, SCN7A, SF1, SLC26A2, SNAP91, SNX22, SRC, TANC1, TFRC, TNIK, TP53, TTYH1, YES1

Column: animals-15-00517.nxml-Table_2-Role_1
Genes (20): ARHGAP31, BANP, FDXR, HSD3B7, HSP90AB1, HSP90B1, IL6R, INHBB, MAPK3, MCM6, MDM2, MMP9, NR5A1, PAK2, PGRMC2, PRDX2, PRKAA1, SF1, TNIK, TP53

Column: animals-15-00517.nxml-Table_2-TranscriptGene_Symbol
Genes (5): ARHGAP6, BDKRB1, ESR2, FDX1, FSHR

Column: animals-15-00517.nxml-Table_3-TranscriptGene_Symbol
Genes (6): FGR, FYN, LCK, LYN, SRC, YES1

Column: animals-15-00517.nxml-Table_4-TranscriptGene_Symbol
Genes (11): CCDC25, CTSB, ETFA, HTATIP2, PEAK1, RBM3, SCN7A, SLC26A2, SNX22, TANC1, TTYH1
